Source: Rummagene, which extracts columns of genes from supplementary tables. Genes are given as human symbols even where the study used another organism, and not in the table's order.

Genes (10): F7, F5, F2, F8, F11, F10, F3, F9, F12, ATP5PF
Column: ijn-14-3679.nxml--Formulation
Caption: more than half, while the zeta potential was reduced from +33.7 to +28.8 mV (**Table 2**)  Characterization of PA loaded CS–SD NPs including mean particle size, PDI, zeta potential, EE% and drug LC%. The ratio of CS to SD for each formulation is also presented in addition to the concentration of the stabilizing agent (PVA) in preparation solutionsF1F2F3F4F5F6F7F8F9F10F11F12

Paper: PMC6556883
